Source: Rummagene, which extracts columns of genes from supplementary tables. Genes are given as human symbols even where the study used another organism, and not in the table's order.

Genes (21): ATF3, BATF, BCL6, CUX1, E2F1, FOS, FOSL1, FOSL2, HIF1A, HNF1B, HOXD11, HSF1, IRF4, JUNB, MITF, PBX2, PRDM1, RELA, TCF4, TEAD2, TGIF2
Column: thnov11p5028s10.xlsx-Sheet1-Unnamed_1; thnov11p5028s10.xlsx-Sheet2-Table_S8_Enriched_TF-Target_Network
Caption: Supplementary table 8  Click here for additional data file

Genes (2194): AACS, AAK1, AATF, ABAT, ABCA1, ABCA12, ABCA7, ABCC11, ABCD3, ABCG1, ABCG2, ABI3BP, ABITRAM, ABRACL, ACACB, ACAD8, ACAD9, ACBD4, ACE2, ACER2, ACKR1, ACKR2, ACOT13, ACOT4, ACOT7, ACOX2, ACP3, ACP4, ACP6, ACSF2, ACSL5, ACSS3, ACTA2, ACTL10, ACTN1, ACTR3B, ACTR3C, ACTR6, ADAM12, ADAM15, ADAM33, ADAM9, ADAMTS3, ADAMTSL4, ADAP2, ADARB1, ADCK1, ADCY7, ADD1, ADGRF5, ADGRG1, ADGRG5, ADGRG6, ADGRL3, ADIPOR2, ADNP, ADORA2A, ADRA2A, AEBP2, AFF3, AGA, AGER, AGPAT5, AHDC1, AHNAK, AHR, AICDA, AIDA, AIF1, AIF1L, AK4, AKAP12, AKIP1, AKT3, ALAS1, ALDH16A1, ALDH4A1, ALDH5A1, ALDOA, ALG5, ALKAL2, ALKBH4, ALKBH5, ALOXE3, ALPP, ALS2CL, AMN, AMOT, AMOTL2, AMPD3, ANGPTL2, ANK3, ANKDD1A, ANKFN1, ANKRD10, ANKRD11, ANKRD13B, ANKRD24, ANKRD37, ANKRD44, ANKRD53, ANKRD6, ANKS1B, ANP32E, ANTXR1, ANXA11, ANXA3, ANXA4, ANXA8, AP3B2, AP3S1, AP5B1, AP5S1, APAF1, APBA1, APH1B, APIP, APLN, APOBEC2, APOBR, APOL4, APP, ARAP3, ARB2A, ARHGAP24, ARHGAP30, ARHGAP4, ARHGAP42, ARHGAP45, ARHGAP9, ARHGEF15, ARHGEF16, ARHGEF35, ARHGEF4, ARHGEF7, ARID3A, ARID3B, ARIH2, ARL16, ARL4C, ARL6IP1, ARL6IP6, ARLN, ARMC9, ARMH4, ARNT2, ARPC2, ARRDC1, ARRDC3, ARSB, ARSG, ARSI, ARSK, ART5, ARVCF, ASAH1, ASAP2, ASB4, ASIC3, ASPA, ASTE1, ASXL3, ATF3, ATG16L2, ATG4C, ATG4D, ATMIN, ATP1A1, ATP2A3, ATP2C2, ATP5MJ, ATP6AP1, ATP6V0A1, ATP6V0D1, ATP6V0E1, ATP6V1B2, ATP6V1C2, ATP6V1D, ATP9B, ATXN1L, ATXN2, AVIL, B3GNT2, B4GALT2, B4GAT1, BASP1, BATF, BAZ2B, BBLN, BCAP31, BCAT2, BCKDHB, BCL6, BCL6B, BCORL1, BEST4, BFAR, BHLHE40, BICDL1, BICRA, BICRAL, BIN2, BIN3, BKGD, BLCAP, BLNK, BMAL1, BMP2, BMP6, BMX, BNIP3L, BOLA1, BPGM, BRAF, BRCA1, BRWD3, BSG, BTBD2, BTBD3, BTBD7, BTD, BTF3, BTG2, BTNL9, BUD31, BZW1, C10orf90, C11orf91, C15orf61, C16orf54, C1D, C1GALT1C1, C1QTNF3, C1QTNF7, C1orf21, C1orf226, C22orf15, C2CD2L, C2CD4D, C2orf72, C3orf52, C4BPB, C5, C5AR2, C6orf89, C8orf33, C8orf58, CA10, CA12, CA4, CABLES1, CACNA1A, CACNA1D, CACNB4, CACYBP, CADM3, CADPS2, CALCRL, CALHM4, CALM1, CAMK2A, CAMK2N1, CAP2, CAPN12, CAPN14, CAPN15, CARD10, CARD16, CARF, CARMIL1, CARMIL2, CARNS1, CARS1, CASP1, CATSPER2, CATSPERB, CBX2, CBY2, CCDC127, CCDC13, CCDC170, CCDC28A, CCDC85A, CCDC88C, CCDC91, CCDC97, CCNB1IP1, CCND1, CCND2, CCNG2, CCNY, CCR7, CCRL2, CCSAP, CD163L1, CD200R1, CD209, CD2BP2, CD300LG, CD36, CD63, CD83, CDC42, CDC42EP1, CDC50B, CDCA7L, CDH6, CDK17, CDK19, CDK2, CDK9, CDKN1B, CDKN2B, CDO1, CDR2, CDR2L, CEBPA, CELSR1, CENATAC, CEP72, CERS6, CES1, CES4A, CETN2, CETN3, CETP, CFAP263, CFAP52, CFAP58, CFD, CFDP1, CFI, CFP, CGA, CGB3, CGB5, CGB7, CGB8, CHAD, CHD2, CHI3L2, CHID1, CHKA, CHLSN, CHMP4B, CHN2, CHRD, CIAO2A, CIMAP3, CITED2, CITED4, CKB, CKS2, CLC, CLCN6, CLDN1, CLDN14, CLDN16, CLDN19, CLDN6, CLDN7, CLDN9, CLEC4M, CLEC7A, CLIC1, CLIC4, CLMB, CLMN, CLN5, CLNK, CLPX, CLTCL1, CNIH4, CNN3, CNNM4, CNPPD1, CNTROB, COA1, COASY, COG3, COL17A1, COL28A1, COL2A1, COL4A5, COL8A1, COL8A2, COPZ1, CORO2A, CORO6, COX17, COX4I1, COX6C, COX7A2, COX7A2L, COX7C, CPA1, CPEB2, CPED1, CPLANE1, CPLX1, CPOX, CPT1B, CPT2, CPXM2, CRACD, CRELD2, CRKL, CROCC, CRYBG1, CSF2RB, CSHL1, CSNK1E, CSNK2A2, CSRP2, CST6, CST7, CTBP2, CTHRC1, CTLA4, CTPS2, CTSA, CTSB, CTSH, CTSK, CTSV, CTSZ, CUBN, CUL2, CX3CR1, CXCL1, CXCL10, CXCL14, CXCR4, CXCR6, CXXC1, CYB5B, CYB5R1, CYBB, CYFIP2, CYLD, CYP11A1, CYP2B6, CYP2J2, CYP4V2, CYP8B1, CYSLTR1, CYTH3, CYTL1, CYYR1, DACT1, DACT2, DAD1, DAPK2, DAXX, DBF4, DBI, DCAF10, DCP2, DCTN1, DCUN1D3, DDA1, DDIT4L, DDR1, DDR2, DDX31, DEDD2, DEF6, DEF8, DEGS1, DEGS2, DENND1C, DENND2B, DENND4A, DEPDC5, DEPP1, DERL3, DGCR8, DGKA, DGKG, DGKI, DHX57, DIAPH1, DIMT1, DIO2, DISP1, DKK1, DLG3, DLST, DLX4, DLX5, DLX6, DMP1, DNAH11, DNAH2, DNAJB2, DNAJB6, DNAJC1, DNAJC19, DNAJC8, DNAL4, DNASE2, DNM2, DNMT3A, DOCK1, DOCK5, DOCK8, DOT1L, DPEP2, DPEP2NB, DPP7, DPRX, DPY30, DPYD, DRD4, DRG2, DSN1, DSP, DTNB, DTX4, DUSP1, DUSP23, DUSP4, DUSP5, DYNC1LI1, DYNC2H1, DYNC2I1, DYNLL1, DYNLT4, DYRK2, E2F8, EAF1, EBI3, ECHS1, ECM1, ECRG4, EDEM2, EDF1, EDNRB, EEF2K, EEPD1, EFHC1, EFHD1, EFNA1, EFNB1, EGFR, EGLN1, EGLN3, EHD3, EID1, EIF1, EIF1AD, EIF1B, EIF3C, EIF3E, EIF3H, EIF4B, EIF4EBP2, EIF4EBP3, EIF4ENIF1, EIF4H, ELF3, ELF4, ELK1, ELL2, ELMO1, ELMO3, ELOVL5, ELP3, EMC4, EMC7, EMP3, ENG, ENO1, ENO3, ENPP1, EOLA1, EOLA2, EPHA3, EPHB3, EPHB6, EPS15L1, EPS8L1, ERC2, ERGIC3, ERICH5, ERLIN1, ERLN, ERO1A, ERP29, ERP44, ERRFI1, ERV3-1, ESRP2, ESYT1, ETNK1, ETS1, ETS2, ETV5, EVA1B, EVI2A, EVL, EXOC3, EXOC8, EXOSC5, EZHIP, EZR, F13A1, F2R, F8, FABP3, FABP4, FAM110D, FAM120A, FAM120AOS, FAM168B, FAM178B, FAM180A, FAM184A, FAM20A, FAM20B, FAM219A, FAM222A, FAM3B, FAM43A, FAM78A, FANCA, FANCE, FANK1, FAP, FAT4, FBLIM1, FBLN7, FBN2, FBXL16, FBXL3, FBXO24, FBXO34, FBXO6, FBXO9, FCER1G, FCHO2, FCHSD2, FCRLB, FEM1C, FES, FEZ2, FGD6, FGF10, FGF12, FGF22, FGF7, FGFR1OP2, FHIP1A, FHL2, FKBP2, FKBP5, FKBP8, FKBP9, FKBPL, FLNB, FLRT3, FLT1, FLVCR2, FMO1, FMOD, FNBP1L, FNIP2, FOLR2, FOSL2, FOXJ2, FOXJ3, FOXN3, FOXO3, FPGS, FPR3, FRMD4A, FRRS1, FRS2, FRY, FRZB, FSAF1, FSCN2, FST, FSTL1, FSTL3, FURIN, FUT8, FUT9, FXN, FYN, FZD1, FZD7, G3BP2, GAB2, GABARAPL1, GABRA3, GABRA4, GABRB1, GABRR1, GADD45G, GALE, GALK1, GALNT11, GALNT12, GALNT14, GALNT2, GALNT3, GALNT7, GAN, GAPDH, GAR1, GAS2L1, GASK1A, GASK1B, GAST, GATA3, GATAD1, GBA1, GBE1, GBP1, GCA, GCH1, GCLM, GCNT1, GDA, GDF7, GDI2, GDPD1, GDPD3, GFOD2, GGA3, GGCX, GGTA1, GH1, GIMAP6, GLA, GLDN, GLIS3, GLMP, GLRX, GLUD1, GM2A, GMDS, GMNN, GNA12, GNA14, GNAI3, GNB1L, GNG2, GNL1, GNPTG, GORASP2, GOT1, GPAT3, GPAT4, GPATCH11, GPCPD1, GPIHBP1, GPLD1, GPNMB, GPR146, GPR155, GPR157, GPR17, GPR20, GPR34, GPR68, GPR85, GPR87, GPRC5B, GPS2, GPT, GPT2, GPX3, GRAMD1B, GRAMD1C, GRB10, GRB14, GRB2, GREM2, GRHL1, GRHL3, GRIA4, GRID2IP, GRIK4, GRIN2D, GRIN3B, GRK3, GRN, GSTA3, GSTK1, GSTM3, GSTZ1, GTF2A2, GTPBP2, GTPBP6, GUCA2A, GUCY1A2, H1-0, H2AC6, H2AZ1, H3C12, H4C16, H4C8, HAAO, HACD2, HACL2, HADHA, HAS3, HAUS7, HAX1, HBE1, HDAC7, HDGF, HDHD5, HECTD3, HEG1, HERC5, HERPUD1, HEXB, HEXIM1, HEY1, HFE, HIC2, HIGD1A, HIGD1B, HILPDA, HK1, HK2, HLA-E, HLF, HMCES, HMGB2, HMGB3, HMGN3, HMOX1, HNRNPA0, HNRNPA1, HNRNPC, HNRNPLL, HOMER3, HOMEZ, HOXC4, HPCAL1, HPGDS, HPS3, HS1BP3, HSBP1, HSD11B1, HSD17B1, HSD3B2, HSPA1A, HSPA1B, HSPA2, HSPG2, HTRA1, HTRA4, HYCC1, IBTK, ICA1, ICAM1, ICE1, ICOSLG, IDE, IDH2, IDNK, IER2, IER3, IFIT1, IFIT2, IFIT3, IFT25, IGBP1, IGF2R, IGFBP5, IGSF3, IGSF6, IGSF8, IKBKB, IL12RB2, IL1RAP, IL1RAPL2, IL20RA, IL27, IL27RA, IL2RB, IL2RG, IL32, IL33R, IL36RN, IL4I1, IL6R, ILRUN, IMPDH2, ING5, INHA, INHBA, INSIG1, INSL4, IP6K2, IPMK, IPPK, IQCN, IQGAP2, IQGAP3, IRAG1, IRAK2, IRF2BP2, IRF6, IRF7, IRS1, IRS2, ISCA2, ISM2, ITGA5, ITIH3, ITM2A, ITPKB, ITPR3, ITPRID2, ITSN2, JHY, JPH2, JPT1, JPT2, JUP, KANSL1L, KARS1, KATNIP, KBTBD7, KBTBD8, KCNA7, KCNC4, KCNE1, KCNIP4, KCNJ5, KCNK1, KCNMB3, KCNT1, KCP, KCTD17, KCTD2, KCTD3, KCTD4, KCTD5, KCTD9, KDM1A, KDM3A, KEAP1, KEL, KGD4, KHDRBS3, KIAA0513, KIAA0753, KIAA1217, KIAA1549, KIAA1549L, KIAA1671, KIF17, KIF21B, KIF2A, KIT, KL, KLC2, KLF11, KLF16, KLF3, KLF4, KLHDC9, KLHL42, KLHL8, KLRD1, KLRG2, KMT2E, KMT5A, KRT15, KRT17, KRT19, KRT7, KYAT1, L1CAM, LACC1, LAGE3, LAMA4, LAMA5, LAMC2, LAMP1, LASP1NB, LBH, LCMT1, LCP1, LDAF1, LDHA, LDLR, LEKR1, LENG8, LEP, LEPROTL1, LFNG, LGALS3BP, LGALS8, LGI2, LGI4, LHB, LHFPL2, LIFR, LIG4, LIMCH1, LIMD1, LIMK1, LIMS1, LIN7A, LIX1, LMAN2L, LMBR1L, LMBRD1, LMCD1, LONRF1, LONRF2, LOXHD1, LRATD2, LRFN3, LRFN4, LRG1, LRIG3, LRP3, LRRC1, LRRC27, LRRC32, LRRC37A3, LRRC37B, LRRC58, LRRC8A, LRRK2, LRRN3, LRRTM2, LSM1, LSMEM2, LSP1, LSS, LST1, LTBP1, LTBP2, LTBP4, LTF, LUC7L2, LURAP1, LY6D, LYN, LYPD6, LYPLA2, LYRM1, LYVE1, LZIC, MACROH2A2, MAD2L2, MAFA, MAFF, MAGEA10, MAGOH, MAML2, MAN1A1, MAN1B1, MAN1C1, MAOB, MAP1LC3C, MAP1S, MAP3K8, MAP3K9, MAP4K3, MAP6, MAP7D3, MAPK8, MAPK8IP2, MAPKAPK2, MARK1, MASP1, MATN2, MAX, MBD1, MBD2, MBNL3, MBTPS2, MCC, MCCC2, MCF2L, MDH1, ME3, MED12L, MED13L, MED21, MED28, MED31, MED4, MEF2A, MEGF10, MEGF6, MELK, MERTK, MESD, METTL4, METTL6, METTL9, MFAP1, MFAP2, MFAP5, MFF, MFHAS1, MGAT3, MGAT5, MGST2, MGST3, MICAL1, MICAL3, MICU3, MID1, MIIP, MINPP1, MKNK1, MLLT1, MLX, MMD, MME, MMP14, MMP15, MMP23B, MOB3A, MOB3C, MORC2, MORC4, MORF4L1, MORF4L2, MOSPD1, MOXD1, MPDU1, MPEG1, MPRIP, MRC1, MRI1, MROH8, MRPL15, MRPL41, MRPL51, MRPL52, MRPL54, MRPS11, MRPS18A, MRPS26, MRPS30, MRPS33, MRS2, MS4A15, MS4A7, MSRB1, MSRB3, MT1F, MT2A, MTA1, MTHFD1L, MTMR4, MTNR1B, MTSS2, MTUS1, MTX1, MUC15, MUC4, MVP, MX1, MXD1, MXI1, MXRA5, MYCBP, MYCN, MYCT1, MYL9, MYO15A, MYO18A, MYO9A, MYOCD, MYOF, MZT1, NAALADL2, NANS, NARF, NAT1, NAV2, NBAS, NBPF3, NBPF9, NCAPD2, NCEH1, NCF4, NCKIPSD, NCMAP, NCOA4, NCOR2, NCS1, NCSTN, NDE1, NDEL1, NDFIP2, NDRG1, NDRG4, NDUFA1, NDUFAF2, NDUFB4, NDUFS5, NEBL, NECAP2, NECTIN4, NEDD9, NEGR1, NEK11, NEK6, NEK8, NEU1, NEURL1, NEURL1B, NEXMIF, NF2, NFATC4, NFE2L2, NFIL3, NFKB1, NFYB, NHERF2, NHSL3, NIM1K, NIPAL3, NIPSNAP2, NKD2, NKIRAS1, NKRF, NLRP2, NME6, NMNAT2, NMT2, NMUR1, NNAT, NOD1, NOD2, NOL3, NOS1AP, NOS2, NOTCH4, NOVA2, NOX4, NOXA1, NPC2, NPEPL1, NPEPPS, NPFFR2, NPIPB6, NPM1, NPR3, NQO2, NR1D2, NR2C1, NR4A3, NR6A1, NRCAM, NRIP1, NRK, NRN1, NRSN2, NRXN2, NSL1, NSMCE2, NT5E, NTF4, NTN1, NUCB2, NUP210L, NUPR1, NVL, OAF, OAS1, OAS2, OAS3, OBSCN, OCEL1, OCRL, ODAPH, OGN, OLFML1, OLFML3, OPRK1, OPTC, OPTN, OR9A2, OS9, OSR1, OSTM1, OTUD1, OVGP1, OXER1, OXGR1, OXSR1, P2RY14, P2RY2, P3H2, P4HA1, P4HA2, PABIR1, PACS1, PADI1, PAK6, PALLD, PAM, PAPOLA, PAPPA2, PAQR7, PARD3, PARD6B, PASK, PAWR, PBLD, PC, PCED1A, PCLO, PCOLCE, PCP4L1, PCTP, PDCD4, PDCD6, PDE1C, PDE4D, PDE5A, PDE6G, PDE7B, PDE9A, PDIA4, PDIA5, PDK2, PDLIM2, PDLIM7, PDZD7, PDZRN3, PEA15, PEG3, PER3, PFDN6, PFKFB3, PFKFB4, PFKL, PFKP, PGAM1, PGAP6, PGBD2, PGK1, PGR, PHACTR2, PHAF1, PHB1, PHETA1, PHF10, PHF5A, PHKA2, PHPT1, PHYHD1, PHYHIP, PID1, PIGG, PIGS, PIGX, PIK3AP1, PIK3CB, PIK3R1, PINX1, PIP5K1B, PIP5K1C, PIP5KL1, PJA1, PKD1L2, PKD2, PKM, PLA2G4A, PLAAT3, PLAAT4, PLAC1, PLAC8, PLBD1, PLCB1, PLCB3, PLCXD2, PLD5, PLEKHA2, PLEKHA6, PLEKHF1, PLEKHF2, PLEKHH2, PLEKHM3, PLGRKT, PLIN2, PLLP, PLOD2, PLPP3, PLPP5, PLPP6, PLVAP, PLXDC1, PLXDC2, PLXNB1, PLXNC1, PM20D2, PMEL, PMS2, PNKD, PODNL1, PODXL, POFUT4, POLR2H, POLR2J, POMP, PON3, PORCN, POSTN, PPARG, PPFIA4, PPFIBP1, PPIB, PPIL2, PPIL3, PPIL4, PPIP5K2, PPL, PPP1CC, PPP1R12C, PPP1R15A, PPP1R16B, PPP1R18, PPP1R1C, PPP1R3C, PPP1R3G, PPP2R3A, PPP2R5A, PPP3R1, PPT2, PRCD, PRDM8, PRDX1, PRDX5, PRDX6, PREP, PREX1, PRKAA2, PRKAB2, PRKD3, PROCA1, PROCR, PROM1, PROM2, PRRG1, PRRG3, PRSS12, PRSS22, PRSS27, PRX, PRXL2A, PSG2, PSG3, PSG7, PSMC3IP, PSME1, PSMG2, PTBP3, PTCH1, PTDSS2, PTGDS, PTGES, PTGES3, PTK2B, PTMA, PTPN12, PTPN13, PTPN3, PTPRA, PTPRD, PTPRQ, PTPRU, PTTG1IP, PURB, PYGL, QKI, QPCT, RAB13, RAB15, RAB17, RAB1A, RAB21, RAB33B, RAB3B, RAB3IL1, RAB8B, RABGAP1L, RAD50, RAD51B, RALB, RALGAPA2, RALGPS1, RANBP10, RANBP2, RAP1A, RAP1GAP2, RAPGEF3, RAPSN, RARRES1, RARRES2, RASA2, RASAL1, RASD1, RASEF, RASGRF2, RASL10A, RASL11B, RASSF7, RASSF8, RAVER1, RBCK1, RBFOX2, RBM22, RBP3, RCAN1, RCAN3, RCC1, RCOR1, RDH10, RDH11, RDH13, REEP2, RELB, RELL1, RELT, REN, REPS2, REXO1, RFK, RFLNB, RGN, RGS11, RGS16, RHBDD3, RHCG, RHOA, RHOBTB1, RHOBTB3, RHOD, RHOU, RILPL2, RIMKLA, RIMS3, RIOK1, RMC1, RMDN3, RMND5A, RNASE1, RNASE7, RNASEH2C, RNF122, RNF125, RNF141, RNF150, RNF168, RNF170, RNF185, RNF222, RNF223, RNF44, RNF5, RP1, RPA3, RPAP2, RPL10A, RPL11, RPL12, RPL14, RPL15, RPL18A, RPL21, RPL22, RPL22L1, RPL23, RPL24, RPL27, RPL27A, RPL29, RPL31, RPL32, RPL34, RPL35, RPL35A, RPL36, RPL36AL, RPL37, RPL37A, RPL38, RPL4, RPL5, RPL6, RPL7, RPL7A, RPL9, RPLP1, RPLP2, RPN1, RPRD1B, RPS11, RPS13, RPS14, RPS16, RPS17, RPS20, RPS21, RPS24, RPS25, RPS27, RPS27A, RPS27L, RPS3, RPS3A, RPS6, RPS6KA6, RPS7, RPS8, RRAD, RRAGC, RS1, RSL24D1, RSPH14, RSPH6A, RSPRY1, RTEL1, RTF2, RTN3, RUBCN, RUBCNL, RUNDC3B, RUSC2, RUVBL2, RXYLT1, RYR1, S100A10, S100A6, SACK1B, SACK1H, SARAF, SASH1, SAT1, SBF2, SBSPON, SCAF1, SCAMP3, SCAPER, SCARB1, SCARF2, SCD, SCIN, SCMH1, SCN11A, SCN1B, SCN4B, SCN9A, SCOC, SCUBE2, SDC2, SDC3, SDC4, SDF2, SDR42E1, SEC11A, SEC14L1, SEC22B, SEC22C, SEC23A, SEC61G, SELENOK, SELENOO, SELP, SEMA4B, SEMA4C, SEPTIN10, SEPTIN11, SEPTIN3, SERAC1, SERPINB1, SERPINB10, SERPINB9, SERPINE1, SERPING1, SESN3, SF3B3, SF3B6, SFI1, SFMBT1, SFN, SFR1, SFXN3, SGK2, SGPP2, SH2B3, SH2D3A, SH3BP4, SH3BP5, SH3PXD2A, SH3PXD2B, SH3RF1, SH3TC2, SHC3, SHISA4, SHROOM3, SIGLEC6, SIK2, SIK3, SIPA1L1, SIRAL2, SIRPA, SIRT1, SIRT5, SIX5, SKIC8, SKIDA1, SLAMF1, SLC10A3, SLC11A1, SLC16A1, SLC16A10, SLC16A3, SLC16A4, SLC17A5, SLC18B1, SLC19A2, SLC1A1, SLC1A3, SLC20A1, SLC22A11, SLC22A23, SLC23A1, SLC23A2, SLC25A18, SLC25A19, SLC25A20, SLC25A27, SLC25A30, SLC25A33, SLC25A35, SLC25A36, SLC25A4, SLC25A40, SLC25A43, SLC26A11, SLC26A6, SLC27A4, SLC28A1, SLC2A1, SLC2A12, SLC2A3, SLC2A4RG, SLC2A5, SLC2A8, SLC2A9, SLC35A2, SLC35F2, SLC37A2, SLC38A3, SLC38A9, SLC39A14, SLC40A1, SLC44A3, SLC44A5, SLC45A3, SLC45A4, SLC4A11, SLC4A7, SLC5A11, SLC60A1, SLC60A2, SLC6A17, SLC6A2, SLC6A6, SLC6A8, SLC7A4, SLC9A9, SLCO2B1, SLCO4A1, SMAD7, SMAP1, SMARCA1, SMARCA2, SMARCA5, SMIM29, SMIM3, SMIM43, SMIM5, SMOX, SMPDL3A, SMUG1, SNAPC1, SND1, SNRPC, SNRPD2, SNRPE, SNRPG, SNTB1, SNX11, SNX18, SNX22, SNX3, SNX33, SNX5, SNX6, SNX9, SOD1, SOD2, SOFU1, SORBS3, SOWAHC, SOX13, SP5, SPAG1, SPAG4, SPATA9, SPDYA, SPDYE3, SPEF2, SPEG, SPICE1, SPIDR, SPIN4, SPON1, SPOUT1, SPP1, SPPL3, SPRY3, SPRY4, SPTBN5, SPTLC3, SPX, SREBF1, SRGAP2, SRI, SRPK1, SRPK2, SRPX2, SRSF3, SRSF5, SRSF9, SSBP4, SSR1, ST18, ST6GALNAC1, ST6GALNAC3, ST8SIA4, ST8SIA6, STAC3, STAT5A, STAT6, STBD1, STC1, STC2, STEAP4, STIM2, STK11IP, STK17B, STK24, STMN1, STMN3, STOML2, STON2, STRADA, STRIP2, STX6, STYK1, SUB1, SUGP2, SULF1, SUN2, SURF2, SUV39H1, SWAP70, SYDE1, SYF2, SYN3, SYNC, SYNJ2BP, SYNPO2L, SYS1, SYT1, SYT17, SYT7, TAB3, TACC1, TAF1B, TAF3, TAF6, TANK, TAP1, TAPBP, TBC1D10C, TBC1D2, TBC1D22A, TBC1D30, TC2N, TCAF2, TCEAL1, TCEAL4, TCEAL8, TCEAL9, TCF21, TCF7L2, TCIM, TCN2, TDP1, TDRD3, TECTA, TENM4, TESK2, TET1, TET3, TEX14, TFPI2, TGM1, THEM5, THSD4, THSD7A, THY1, TIAM1, TIE1, TIMD4, TIMP1, TIMP3, TIPE1, TJP2, TLCD1, TLCD5, TLE6, TLNRD1, TLR3, TLR7, TM2D1, TM2D2, TM2D3, TM9SF2, TM9SF3, TMC5, TMCO1, TMEM101, TMEM107, TMEM109, TMEM128, TMEM131, TMEM132A, TMEM139, TMEM141, TMEM14C, TMEM168, TMEM176A, TMEM176B, TMEM179B, TMEM181, TMEM185A, TMEM208, TMEM225B, TMEM255B, TMEM258, TMEM259, TMEM268, TMEM273, TMEM38B, TMEM45A, TMEM50A, TMEM59, TMEM62, TMEM70, TMEM8B, TMEM91, TMPO, TMPRSS11F, TMPRSS2, TMPRSS6, TMTC4, TMX1, TNC, TNFAIP8, TNFRSF10D, TNFRSF11A, TNIP2, TNKS2, TNMD, TNNI2, TNNT1, TNR, TOB2, TOM1L1, TOMM7, TOR1B, TP53I13, TPBG, TPD52L2, TPI1, TPP1, TPPP, TPRG1L, TPST1, TPT1, TRABD, TRAF1, TRAF3, TRAFD1, TRAK1, TREM1, TRIL, TRIM14, TRIM24, TRIM25, TRIM40, TRIM45, TRIM56, TRIM62, TRIM71, TRIML2, TRIP10, TRIP4, TRMT112, TRMT9B, TRPV4, TSGA10, TSLIG3C, TSPAN1, TSPAN10, TSPAN11, TSPAN13, TSPO2, TSPYL2, TSSK3, TSSK6, TTC1, TTC33, TTC39A, TTLL4, TUBB, TUBB3, TUBG2, TVP23A, TVP23B, TXK, TXNIP, TXNL4B, TYMP, TYRO3, TYROBP, U2AF1, UBA5, UBALD1, UBALD2, UBAP1, UBASH3B, UBE2B, UBE2D2, UBE2E1, UBE2K, UBE2N, UBE2Q2, UBE2Z, UBR1, UFSP1, UGCG, UGP2, ULK1, ULK4, UNC119, UNC5CL, UNG, UPB1, UQCR10, UQCRH, USP18, USP27X, USP28, USP31, VAC14, VANGL2, VASH2, VAT1, VCAM1, VEGFA, VEGFC, VIT, VMA22, VNN1, VPS25, VSIG10L, VTCN1, VTI1B, VTN, VWA5A, VXN, WBP2, WDFY2, WDR33, WDR43, WDR64, WDR82, WDR86, WDR89, WFDC1, WFIKKN1, WHRN, WNK3, WNT2, WRAP53, WWC3, WWP2, XAGE3, XK, XKR6, XPA, XRRA1, YEATS2, YIPF3, YOD1, YPEL4, ZBTB1, ZBTB20, ZBTB33, ZBTB4, ZBTB47, ZC2HC1A, ZCCHC2, ZDHHC14, ZDHHC21, ZDHHC24, ZDHHC9, ZFAND3, ZFAND5, ZFP3, ZFP36L1, ZFP62, ZFP69, ZFP90, ZFYVE21, ZFYVE26, ZMAT1, ZMAT2, ZMIZ1, ZMYND11, ZMYND8, ZNF114, ZNF133, ZNF135, ZNF175, ZNF195, ZNF273, ZNF286A, ZNF317, ZNF319, ZNF331, ZNF350, ZNF362, ZNF37A, ZNF395, ZNF414, ZNF428, ZNF432, ZNF441, ZNF462, ZNF467, ZNF469, ZNF488, ZNF517, ZNF544, ZNF555, ZNF616, ZNF628, ZNF662, ZNF669, ZNF677, ZNF703, ZNF75A, ZNF76, ZNF761, ZNF765, ZNF787, ZNF791, ZNF827, ZNF837, ZNF841, ZNF843, ZNF844, ZNF845, ZNF860, ZNF891, ZNFX1, ZPR1, ZSWIM5
Column: thnov11p5028s10.xlsx-Sheet2-Unnamed_2
Caption: Supplementary table 8  Click here for additional data file

Paper: PMC7978310 (part 1 of 6)
